Paper: PMC13776923
Source: Rummagene, which extracts columns of genes from supplementary tables. Genes are given as human symbols even where the study used another organism, and not in the table's order.

Column: v1.xml-Table_7-SDH_PV
Genes (26): TMEM127, ATM, APC, POLE, DICER1, DIS3L2, MRE11, PDGFRA, BRCA2, MUTYH, CHEK2, CDKN1C, FLCN, PALB2, SMAD3, SDHD, RET, SDHA, FANCC, MLH1, SDHB, SDHC, FH, HOXB13, PMS2, NF1
